Paper: PMC8692153
Source: Rummagene, which extracts columns of genes from supplementary tables. Genes are given as human symbols even where the study used another organism, and not in the table's order.

Column: ijbsv18p0199.nxml--Gene
Caption: using SYBR Green PCR Master Mix (ThermoScientific) and specific primers (Genewiz, Beijing, China). Table **1**  The primer sequences used in RT-qPCRRIP3MLKLTNFαIL-6IL-1βNLRP3IFNγiNOSCCL2CCL3CCL5CCL7CCL17CXCL1GAPDH
Genes (10): CCL5, NLRP3, CCL17, CCL3, GAPDH, CCL2, IL6, MLKL, CXCL1, CCL7
